Paper: PMC2664961
Gene lists read by software from the paper's tables and supplementary files (Rummagene). Names were converted to human gene symbols, whatever the organism studied; row order is not kept.

Column: gm28.nxml--Gene
Caption: interactions identified in investigations of common SNPs in candidate genes are shown in Table **3**  Examples of replicated gene-gene and gene-environment interactions in CADLDLRGSTM1, GSTT1APOEADH1CFGBF13A1ACE, AGTLPL, APOE
Genes (5): F13A1, ADH1C, APOE, FGB, LDLR
